Paper: PMC12214807
Source: Rummagene, which extracts columns of genes from supplementary tables. Genes are given as human symbols even where the study used another organism, and not in the table's order.

Column: 41598_2025_7397_MOESM1_ESM.xlsx-Table_S10-Table_S10_List_of_genes_employed_in_the_study_and_their_primer_sequences
Genes (8): CYP2D6, CYP2A6, CYP2E1, IL15, IL2, CYP3A4, IL10, CYP1A2
